Paper: PMC12882936
Source: Rummagene, which extracts columns of genes from supplementary tables. Genes are given as human symbols even where the study used another organism, and not in the table's order.

Column: 41541_2026_1379_MOESM1_ESM.pdf-3-Unnamed_0
Genes (14): CD274 CD19 TIGIT CD4 LAG3 CTLA4 CD86 CD80 CD44 HAVCR2 CD40 ENTPD1 CD8A ICOS

Column: 41541_2026_1379_MOESM2_ESM.xlsx-suppl_Fig_7B-Unnamed_1
Genes (7): ICOS EOMES LAG3 ENTPD1 TIGIT CTLA4 HAVCR2
